Paper: PMC11214076
Gene lists read by software from the paper's tables and supplementary files (Rummagene). Names were converted to human gene symbols, whatever the organism studied; row order is not kept.

Column: pnas.2405889121.sd06.xlsx-Dataset6-Unnamed_4
Genes (112): GARIN2, TRIM40, GBP4, RAPGEF4, IKZF3, TWIST2, KDM4C, PCDH18, TOP3B, GRM7, ZFAND5, CDH4, GSDMB, IL20RA, PCED1B, KIFC3, FBXL20, PAX5, GPHN, CHST11, AMIGO2, MOCOS, CACNA1C, OSBPL10, GBP2, FCRL6, DDX31, TP63, CPT2, ORMDL3, RAD51B, ABL1, DLGAP1, MAP3K5, ALDH1A2, NAALADL2, KCNN2, TCAP, ZPBP2, FAM240C, ERBB2, SH3BP1, APCDD1, CMYA5, TRIM15, PDXP, TBX5, BTD, UQCC6, MYH14, C12orf75, EYA4, CDK12, ZNF878, SLAMF8, ADCY2, KCNIP4, CZIB, MX1, PDCD1, HSP90B1, UTP11, MED1, GLT8D2, GRB7, PALS1, COLQ, PGAP3, TRIM10, NECTIN3, MIEN1, ZNF433, ANKS1B, ATP6V1D, ZNF763, GRAP2, APPL2, PNMT, TNFSF18, HACL1, ATP1B1, GTF3C4, SSBP3, CD96, PPP1R1B, ZNF844, STXBP6, TRDN, GBP1, RXRA, TENT2, NEUROD2, TRIOBP, DRC7, CCDC196, PPM1F, NRXN3, ENTHD1, RTP5, STARD3, GRIK3, NEU4, OCA2, FHL3, MAP3K20, KATNB1, ZNF700, TBC1D1, ASTN2, AQP9, GBP7, PTGIS

Column: pnas.2405889121.sd08.xlsx-Dataset8-Unnamed_5
Genes (2193): RORA, GAS7, ADORA1, ZNF236, POLR3A, KRTAP19-4, MME, ROBO4, SON, CAMK2A, LRRFIP1, PLCG1, TLN2, SVEP1, EMG1, TMEM267, ZFYVE9, GBP6, PRDM14, TRIM68, LSAMP, SNX10, TIMM9, ANKRD24, BTG1, STAMBPL1, NFATC3, EXOC5, SLC5A11, SLX4, RUFY2, ODAD3, DDI2, ODF2, CA12, ABHD5, NR2C2, PRDM5, TMCO1, RBM19, TBX19, FCN1, GLG1, ITGA8, MAP7, WDR26, FBRSL1, TRPM5, DPYD, UMOD, CLSPN, THEMIS, ACAP3, ZSCAN25, ZNF367, CEP57, MUC19, DSEL, BROX, TMEM68, DZIP1, ING5, SCARB2, LRRC27, SLC28A3, CCSER1, BTNL2, EFHD2, BHMT, APH1B, FRS2, CFAP300, KRTAP26-1, LRIT3, PTPRN2, MRPS25, TRPM3, BAAT, UQCC6, CHMP1B, PIN1, ASAH1, RAB3GAP1, CCDC38, STIMATE, DCAF8, CA2, PGS1, EIF4EBP2, LRRC2, HS6ST3, ANKRD26, PLEKHG3, PRKCH, NKIRAS1, ZNF844, MRPL21, ADGB, DISP2, OPRL1, MTFP1, RPS15A, PWWP2B, HIPK4, NAA11, MED25, MFAP3L, RAB18, KCNK12, ARHGEF37, NCAPG, SUPT5H, PAQR9, MMP8, SYNJ2BP, MT3, FAM135B, L3MBTL1, NFASC, KCNB2, TICAM2, AHI1, GAL3ST1, ANKRD52, SLC12A2, DCBLD1, DRC5, GNAL, OSMR, IL17RA, TNR, GNPDA2, AXDND1, SLC19A3, C1orf115, ATXN3, COL10A1, OTUB2, TMED3, SLC2A12, PRKAR2B, PPARGC1A, FNTA, NOL8, SMIM38, ODAD2, NOS1AP, LMOD1, COL6A5, IFT27, DNAJC28, DAOA, RCSD1, IQCM, NCAPH, WDR87, KNDC1, CCDC97, PLCXD3, STAM, ZFYVE26, CLCN3, PGR, SMIM21, CMYA5, ACTR8, SMC4, WDR11, IGSF8, PRMT7, RFWD3, NOD2, FAF1, ESYT3, SERPINB8, FKBP4, MAPKAPK3, PCIF1, FZR1, RBMS1, TARBP1, RPL14, CP, CFAP157, ITPR2, TRDMT1, CHD6, HACD2, CFAP46, TNFSF8, CBX6, IL13, ARL5B, AOPEP, PPM1F, BRWD1, H3C11, CLYBL, KCNK6, SERPINB11, ESR2, ZNF585A, TRABD2B, AFG2A, SPATA2, SLC12A5, SRP54, RAPGEFL1, PCLO, IYD, ADIPOR2, TRAPPC2L, SESTD1, ST8SIA2, GOLM1, NT5C1A, TNFRSF19, WDR72, NINJ1, POU2F2, CHFR, ANKRD54, APC, MMAB, GRIA1, SLC24A2, MCMBP, INPP5F, TMOD2, TPD52, SCNN1D, ESPNL, AMMECR1L, QSOX1, DISP1, CEP104, ZNF394, CD9, LPP, TPPP, GDF11, ALDH1A2, TSC1, TRIT1, NOPCHAP1, TRPV4, ZFP30, FBLIM1, ERI2, GRAMD4, DOCK7, DGCR8, CBX7, STK32C, RB1CC1, CEP128, LPAR3, CDC45, CCDC54, GK2, RUFY3, PAIP1, SLC28A1, ARL8B, GLOD4, PINK1, CRACR2B, PDXK, ARHGAP44, RBM7, DRAM1, VDAC2, SPTAN1, ATOSA, ZNF613, PIK3R4, ALDOB, LHX5, AMPH, SLAIN2, FOXD3, RPP14, EPHB1, PALS2, ARHGEF15, ZBBX, DSTYK, SOCS4, MSR1, POLQ, CCL27, DACT2, GNAZ, AFF3, DUSP28, TMEM14A, GCFC2, KIF5A, ERCC6L2, EIF2AK3, PPFIBP1, CCDC30, SPINK6, FSIP2, DNAH2, THSD7B, ATP10B, SP4, LRIT2, TMEM100, AKAP1, TSEN2, TDG, SHISAL2A, HCN1, SPATA21, NPY5R, C10orf143, SCN9A, ZNF383, INHBA, RGS19, USF3, SCN1B, ALKBH1, SLC24A4, UNC5B, DNAH5, TCEA2, RXFP2, MAP3K13, FAM227B, SPSB2, TNFRSF13C, MIMS1, ASPA, AVIL, EYS, ZNF706, FZD10, PKD1L3, CACNB4, SPATC1, ZNF195, TMX3, ANKRD16, PLAC8L1, GBP7, USH2A, GCNT7, UBXN7, MAP6D1, CARS1, ACTL6A, CCDC174, JAK1, S100PBP, KDSR, COQ8A, GRXCR1, CSNK1A1, TTLL8, LRIG3, OPRM1, TMC1, PIGH, UBE3B, NMB, EYA1, MARS1, ABCD3, KRTAP24-1, TMOD3, CARD6, PTGES2, CCNJL, OGN, CD247, KRT71, BTD, FRMD6, NEK11, ASTE1, LPAR5, RUNX1, MCM10, MYO1A, IVD, GPR176, DENND6B, GNA12, CLEC3A, BBX, MAP3K9, EPHB2, CDKL2, PLA2G2A, RNF183, BBS2, SH3RF1, CGRRF1, CPSF2, TRIM59, CHRNA3, ZCCHC2, PREX1, YIPF1, CRYZL1, SYT3, GLYATL1, WWC2, LDHD, PTGES3, VWA5A, SLC75A1, FABP4, FLOT1, SELE, PSMA3, KLK9, MED21, NEK6, LRRN1, PLEKHD1, TRMT11, CDC6, LDLRAD3, ZRANB3, TBC1D4, EVI5L, PITX2, RAD1, MAPK12, SLC25A3, ACSL3, IP6K2, P2RX1, DDX52, EIF2AK1, TAX1BP3, DSE, FCSK, SIRT1, UNC93A, MAF, CRHR2, SMPD3, EIF5A2, OGFOD1, OTOS, YJU2, DCTN4, CDK2AP1, MYRFL, ZSCAN31, CCDC17, SUMO4, PLCB1, GOT2, CPTP, IGSF5, GM2A, HOXC6, ZNF571, FLNB, XPNPEP1, OR5AN1, FMO1, PPP1R7, RASSF6, VTN, ULK1, RABL3, ARMC9, ATP1B2, PARP10, CA1, SYCP3, RIC8B, COL14A1, LTN1, SERTM1, CCND3, NUDT12, HOOK3, EXD2, SH3RF2, PARS2, USP54, MARK1, BMAL2, FBLN5, NET1, PXK, BRSK2, NFAM1, ALDH1L2, MDFI, YIPF5, CA3, CAPRIN2, ARHGAP15, ADGRL2, SUSD1, ZYG11A, RECQL5, FGF7, COL11A2, TFF1, TSC22D2, ZNF615, OGG1, POLR3F, DHX38, LIN7A, KIAA0040, NDUFB1, ATP6V0B, UXS1, COL5A1, SLC38A11, ADPRM, C22orf23, EGR2, COX18, TMEM39A, IKBIP, RNF20, PEX26, VAPA, JAKMIP2, CCDC148, GTF3C3, SACM1L, DIS3L, DAPK2, ST3GAL5, ADAMTS9, NKX3-1, RPP25L, ABT1, NOP2, PRKCD, TMCC2, SLC41A3, STXBP5L, TTC27, SQOR, SYTL2, RGS22, TMEM92, ATG3, ZNF598, KIFC3, EIF3L, MEGF11, TTC1, FBF1, SLC6A1, GYS2, PHTF2, FIGN, GTF2F1, VPS18, PTMA, PLSCR4, ATP5MC2, ZNF559, GBP4, TNFSF4, ZNF567, FBXL12, KDM4A, SCO1, FABP12, SEC13, DCUN1D5, RBM27, CELF1, KLHL9, ZBTB14, DDIT3, HMOX1, GALNT16, TAAR6, RERGL, HIP1R, UVSSA, BCLAF1, CAMK2D, CCDC102B, BTG2, SENP3, CHRM3, LSM3, KRAS, SLC39A13, RBBP5, AFDN, MMP9, CDHR1, CCND2, PANX2, IGLON5, ECD, ZNF207, PCMT1, PUM1, NBEA, KCNJ15, VCAN, GRM1, CRMP1, SAMD13, MFAP3, TNRC6C, RNF133, IKZF3, IFNA5, PHB2, MOV10, LPCAT3, PLEKHA8, PSTPIP2, ARHGAP31, MARCHF1, CALHM5, HNRNPUL1, IRAK1BP1, TEKT2, ARHGAP28, KBTBD2, MGAT4C, CEP164, CTC1, SMIM28, PRKAA2, KIFAP3, LCORL, CAPN10, PAN2, CAMK2G, DONSON, DLG5, STARD3, GRK5, RHOH, FAT2, IST1, ALPK3, NCAPG2, TMEM154, GHR, GHITM, MRPL4, MTMR2, OR1G1, SERPINA10, COQ10A, ESYT1, TESPA1, MRM3, CRCP, ARFGEF3, RBM26, VPS4B, ESRP1, PDE1A, MYOZ2, CLN6, MAP4, RCAN2, MPND, LASP1NB, PISD, IGFL2, CUBN, GRAP2, ARHGAP21, U2SURP, FKBP7, HOXB9, PDILT, PAPPA, B3GALNT1, RMP64, TNXB, APOC3, MAP2K7, UPP2, LIMK2, EHD4, NPY1R, KIF1A, ZFP64, ADRA2A, ZNF121, CCL5, LIG1, CD70, UGCG, HFM1, KDM1A, GPC6, ATG4B, RMND5A, LMAN1, TSGA13, MYO1D, TSHZ2, PSEN2, CCDC152, FAM180B, CCER2, OPN3, LINGO2, ITGA11, CHD1L, CAPNS1, TOMM20L, SEC22C, IFT57, MCM6, GUCA1A, C6, OSBPL1A, KPNA5, HSD17B8, ARFGAP1, CADPS2, MTHFD1L, PGAP1, GSN, LRFN5, FNBP1, NUDT21, GPR25, TTN, IGF2R, AGBL4, AUTS2, RORB, FEM1B, DNAH8, RNF185, STAP2, PLXDC1, IFT52, ZNF317, MICOS13, ITGA1, MPC2, SLC38A6, SLX4IP, GTF2E1, ZNF24, ARFGAP3, SIDT1, NUP88, HOXC11, RRAGD, UTP23, TMEM97, DSG2, TEKT1, WNT3A, CHST14, OTOGL, MBD6, ATP5MG, CPXM2, LYN, SYNE2, ANK1, ZNF420, ZMPSTE24, ZNF382, PLEKHA3, RPS14, EXOC3, UBAC2, ACBD5, TRIM2, KAZN, OLFM1, TACC2, DLG1, PLBD2, GRID1, ITGAV, VPS13D, PANK3, IL16, SLC16A7, SLC2A4, CD300LF, HYAL1, PRKCZ, FLRT2, FOCAD, PDZD2, RWDD1, SYDE2, ATP2B1, ZNF891, FBXO30, OVOL2, NOP10, PDE5A, NR1D2, CNTNAP4, KIAA1328, ZBTB1, MPIG6B, AEBP2, THAP9, RAB3GAP2, CZIB, DENND2A, SLC18B1, ASB13, TEX35, MIA3, LAMB4, VIP, BTBD9, DLL4, ATP13A4, SYNRG, IL17RC, EIF3K, PLPP3, GSTZ1, EXT1, LASP1, TXLNA, DNAH11, AGAP1, DHODH, CFAP410, DMRTB1, GCA, ALKAL1, UBE2E2, IL23R, CCDC27, SMIM5, CCDC39, ZNF280D, CLCN6, HEMK2, DENND1A, KIAA1958, NFE2L2, MRAS, SREK1, COG5, MMAA, MED20, OXCT1, DYNAP, CD46, COL6A6, MYL12B, AKAP5, DDX51, NEURL4, FAM76B, ARHGAP29, PSMB2, ZFAND6, AGXT, HMCN2, MYOZ3, KHSRP, MOCOS, CDYL, GINM1, RAB11FIP2, DDAH1, CEP85L, ANKDD1A, JMJD1C, WBP4, ZNF268, PROKR1, DMBT1, TRIP11, HMGB1, CDK17, GFRA2, FGFR2, PXYLP1, IKZF4, SKOR1, CRELD1, TASOR, GARIN2, KCTD7, SSR3, SMIM12, IL1R2, MMACHC, CCDC149, LRRC23, EEF2K, DRC10, PTTG1IP, LSM11, RNF152, TOMM34, NME6, CTSC, EPHA2, RDM1, MYO18B, SGSM3, LGALS3, C2CD4A, TRPV3, ETNK1, H3-3B, HOXC4, MAPRE2, ZNF830, RTCB, KLF17, NTMT1, ZNF487, SETX, SH3BP1, TRNT1, RNF113B, DNASE1, FAM184B, LRRC47, PARP8, VMAC, PRG4, IGFL3, PLEKHG2, FBXL3, PTGR1, SNIP1, RUBCNL, PIAS1, MYO19, ZPR1, CNIH3, H2BC11, NSFL1C, CACNB2, CSRNP3, BIRC6, ACVR2B, TNFAIP8, SLIT3, SLC2A13, DHX36, LRRC3B, CDC25B, ST6GAL1, CFAP263, APCDD1, OR1D2, KLHL32, SPG21, ORMDL2, RGMA, SYT5, GOLGA3, SH3TC2, ZIC4, PELI2, AASDHPPT, PRR20G, SMIM19, MYCBP2, CCR9, FKBP1A, NOP14, SH3GL1, GGA2, SERPINB7, GRIK5, MTARC2, CHSY1, EVC2, ACOX1, SLC39A7, FGL1, PAH, ASPN, FGF3, PGGT1B, ZNF778, KRT8, UPF2, DCUN1D3, MOB3C, CEMIP2, SCN5A, BTBD7, SIRPB2, CATSPERG, CIAO1, TOE1, MLLT3, PALM2AKAP2, KCNA6, PPP4R4, INTS11, PPARGC1B, RRH, ATP2C2, DNAH9, ATG2B, UNK, CFAP54, ANKRD61, FNDC9, FHIT, LARS2, FRMD4A, AP5S1, ANKRD28, STARD9, NUP85, ANKIB1, GJD3, PRKCSH, FEM1A, UBE2H, KRTAP19-1, ASTN2, RASAL1, WSCD1, PLEKHG4B, SETD5, ANKS4B, HPSE, SPECC1L, CAPZB, USP1, TTLL5, IMPA1, COL9A2, DNAJC21, STXBP4, KCNB1, NAA35, ZNHIT3, GPR149, IER5, UBR4, XXYLT1, TRIM26, PLCL1, GPR18, POLD2, NEGR1, CCDC68, PEX19, LIMD1, SSTR1, HTD2, FGFR3, FUT9, RGL3, AGPS, ZNF396, NOD1, IL10RB, RAPGEF5, PACRGL, GHRL, METTL18, DTX1, SET, BCR, CENPP, KMO, SYNGR1, CEP41, MYLK, SUOX, XKR4, HBP1, DGCR2, KIF14, RPS2, SKIC2, SPOPL, CYRIB, GLI3, SMLR1, ATG5, SHROOM3, TRAM2, FRK, NEU4, PTPN12, GRIK3, RNF145, KIAA0753, GRIFIN, FAM120B, RSPH14, SPTSSB, TAF1B, RALGAPA2, ZNF483, WNT2B, FBXO28, ENAH, BEND7, DHX33, EXD1, KCTD2, MYL7, NUPR1, MED28, CCDC146, ZNF568, FAM174B, DCP1B, AP5M1, DNTTIP2, TPCN2, GPHN, CADPS, SCYL2, RPRD1A, TMEM234, AQP9, RASSF2, NUDT16, AGO4, DDX60, PRRX1, PIF1, GDA, ATP1B3, TCEANC2, HMGCS1, CYP3A5, FARSB, LAMA3, ACSM1, IFT80, LCMT2, ZNF189, PASK, MINDY4, SLC4A4, DIRAS2, USP31, USP49, GALNT9, ANKRD66, AHRR, ELF1, TFAP2E, DAAM1, COX6B1, MCOLN3, ZBTB8A, SLA, ADGRG1, ZFAT, DNALI1, IPPK, NECTIN3, UCK2, CNTN2, MUSTN1, HLA-A, ACKR2, ZNF385D, CDK5RAP2, ZNF10, EPB41L2, LONP1, SAFB2, RPA1, MGA, MARCHF5, HLA-G, RAB44, MCHR2, CHST12, SPNS1, CDH6, MUC22, NCBP3, PA2G4, SLC38A3, LGALS3BP, BTN2A2, PXMP2, HTR2B, PHKB, OR10A7, AIRIM, ZFP90, LAMB1, ZBTB47, SPARC, NAA50, FITM2, ANO4, TMEM132D, TOPBP1, RFT1, FYCO1, TMEM106B, PSPN, OMA1, ZNFX1, CABCOCO1, FBXO32, NIBAN2, MMP28, TGFBRAP1, VOPP1, BNIP2, SYNPR, HSPA2, MAP4K1, KCNH8, DDAH2, SEC23IP, BCAP29, FAM171B, NPW, PPP2R2B, ARID4A, REEP3, STRA6, SLC38A12, HTR4, HOXA1, C14orf132, ZNF79, SYT4, MTAP, IREB2, CERS3, DBNL, LIAT1, HAUS5, CHST9, MFSD12, CD200R1, LRP8, DOCK9, COPS7B, FSTL5, METAP1D, ROS1, ZNF165, SPI1, RANBP3, RGS5, MFGE8, CD63, UBE2R2, PDK1, RARS1, FGD3, LACTB, PKP1, FGFBP3, DTWD1, MYO15B, MAGI3, DNMT1, IMPA2, CALN1, GGN, NDUFA11, CHL1, CAPS, RGS12, LBR, ENTPD4, NHSL3, POLM, CDKN2A, VWDE, TENT4A, SCAND3, TATDN2, ZNF790, PNO1, CAPN2, LDB3, SPHK1, RIMOC1, ZSWIM1, PIEZO2, EBI3, EIF2B1, DSG4, TBC1D32, SELENOO, PDCL, CCL13, ADGRL4, RTF2, GLIS3, RAB3C, ENTHD1, RTP5, JPH2, ATP2B2, SNX9, TM7SF3, GNAS, TNNT2, GRM6, SARM1, C11orf96, CXXC1, SLC17A1, PRX, DNAH14, MRPS28, KNL1, POU3F1, CDH3, SETD6, NDUFS3, TCN2, KIAA0586, KLRD1, VMA12, ADGRF5, CCDC141, CALCOCO1, LAPTM5, CEP70, ARHGAP9, B4GALT2, FSD1, ODF2L, PLOD1, ZFP14, EPG5, U2AF1L4, EPB41L4A, BORA, KPNA4, PSMB7, ZNF827, ECM2, CCDC9B, STARD7, OR2W1, SMAD3, MYCL, ZSCAN2, NDST2, SNX20, CD109, LIG3, ATAT1, LDLRAP1, COG4, CEP72, C10orf120, LAMP3, DPYSL2, AMACR, FAM107B, SLC46A1, EXO1, SLC7A6OS, PHF21B, MC2R, SRPRB, GLIS1, DCUN1D4, CNTN3, ERP27, NPTXR, OR2J2, CEP43, RABEP2, DEPDC5, IPO8, CFAP57, TDRD6, WNK1, TNFSF15, RASGEF1A, SLC25A27, SLC45A2, PLA2G7, ITGB3BP, HMGCL, NT5DC3, HDLBP, CCDC82, BLVRB, SLC26A6, USP47, SLC25A25, RNPEPL1, ZNF334, MRPL20, RARA, TMEM182, LUZP1, USP6NL, IPO9, SOAT1, ANTXR2, FANCC, APAF1, JRKL, ACSF3, INPP5A, RELCH, RABGEF1, OR8G5, TTLL7, FAM114A2, DLC1, MAPKBP1, ANKRD44, GCK, RPS24, TMEM135, FGF19, IL1R1, KREMEN1, SEBOX, GPR107, CDH9, TIMP3, TMEM248, CISH, NKAPL, MIMS2, CALML4, MMP27, PLLP, CDKN1A, MTFR2, SETMAR, LOXL2, HPCAL4, SLC9A8, NEBL, G3BP1, PRTG, PRKCB, KIF3A, PRRT3, PLA2G12A, AFF4, MIXL1, PHF2, CLN5, KDELR3, STRBP, ANO10, IGHMBP2, POGLUT1, MTFR1L, ZNRF1, CYLD, PUS7, CCDC32, BCAT1, SPPL3, STAT1, NUDT4, TTC39C, LAX1, CALCRL, OR2T11, PDSS2, PJVK, PIK3C2G, GREB1L, TEX9, SMAD6, APPL2, PIGN, BTN3A3, TNFSF11, HEATR9, GART, ZNF432, THSD7A, SAXO1, KLHL7, TMPRSS2, EIF2S1, ONECUT1, ZMIZ2, PLEKHA6, TNFAIP3, RGL4, TOP3B, TRIM67, RPSA, SRD5A1, XCR1, POLE, ZHX3, ZNF614, SNAP47, MANEA, COMMD2, STAT2, LRP11, ARL1, RAB36, EPOR, CPQ, NLGN1, CD34, CD5, RARRES1, TSTD2, PIP5K1C, ADAMTS5, HS3ST3B1, MYO5A, HIPK1, ATP6V1D, RFTN2, SNX21, KNSTRN, FBXL17, PGAP3, UNC45B, CCDC175, TM2D3, RNH1, C3, YEATS2, PIAS4, KCTD6, PLEKHN1, CLCA2, LRRIQ3, SLC35E4, OMD, PCDH18, GUCY1B1, CHURC1, ADORA2A, GAS2L3, PALS1, STARD6, PRMT9, MAD1L1, SEL1L, MROH7, SLC5A8, OR56B2, ZNF574, MTF1, THUMPD3, MYOCD, ZNF146, GFPT2, KRTAP27-1, MUCL1, GNB5, ATP11B, ABL1, ANKMY1, SF3B1, PPP2R1A, PTPRT, DCDC2C, RAB37, TP53RK, SLC30A2, PADI4, SRRM2, FUT8, TMEM242, WNT7B, RAD52, BDKRB1, BTF3L4, FIBCD1, SPRED1, TSPAN4, LMBRD2, TNIP3, CCT6B, DDHD1, AMZ1, RAD54L, KANSL3, CIBAR1, VWA5B1, MCM9, FZD5, TFEB, PAWR, PCM1, ADGRA1, PUS1, TSPAN11, GSKIP, FOXP4, VWA7, UBE2G1, TMEM50B, CDX1, ITGB5, COPS9, MYH15, ADAMTS18, KLK8, ATP6V0D2, GRIN2C, PTPRG, CHST4, TRMT5, PRIM1, LEKR1, RBBP9, TGS1, C1S, CCN3, EPRS1, SUSD4, YARS1, SPACA6, ZNF70, SNED1, SRSF5, PAQR8, SLC7A6, NAV1, CFDP1, TRIM31, CFB, TP53BP1, HIRA, WFS1, CEP192, HACD1, LHFPL4, GEMIN6, GXYLT1, CCNL2, NDRG1, SEC14L3, SEPTIN9, YIPF4, CC2D1B, CALB2, VIPR1, CCER1, GRIN3A, AARS1, FIRRM, CILP, GALR1, OGFRL1, HAS3, DRC7, NCKIPSD, MTMR12, ESYT2, ALKBH7, LMO7, ANGPTL2, YBX1, RFX7, ANKRD12, RELL1, MYO7B, PTCH1, CRIPTO, GRIP2, GNAO1, PPM1L, MON1A, RGS3, SAMD4B, CTDSPL2, OR6C68, ANAPC4, TRDN, CPNE4, GPNMB, GTF3C5, NPPA, MEGF8, CHST15, ABHD13, RNF212, LETM1, PRR33, MTARC1, PHIP, PLCB4, PREX2, SRFBP1, NEB, COL8A2, DNAJC3, ARL14EP, SLC36A3, HYCC1, TMEM65, RECQL, MORC2, ENGASE, ITGB2, DPP9, JDP2, COL27A1, SUCO, ZKSCAN2, ELAC2, INAFM2, TTC22, ZNF326, RASSF5, XIRP2, TP73, TSSC4, SLC36A2, NFATC1, TNFRSF21, SHOC2, RSPRY1, MRM2, ZNF678, TOP1MT, PGAM5, TFDP2, TOM1L1, ZBTB38, MTUS1, COL25A1, PTPN3, GOLT1B, WIPF2, NKD1, ZFP41, USP30, UTP3, MYNN, STK32A, PDCD7, KCNE4, RAB4B, MPLKIP, ABI3BP, LARS1, ABCB5, ADD1, DMRTA2, NSD2, GTF3C4, KALRN, CDV3, HNF4A, ZKSCAN8, GSDME, ALDH4A1, FAXDC2, OSTM1, GADL1, POMT1, ZNF875, TASP1, DTX4, ZNF426, HNRNPU, PHLDB2, CAMK1, MRPL55, BTG3, OSBP2, FBN2, CCSER2, CRTAP, KRT77, CASP8AP2, COX10, PRDM6, MYT1, SNRNP40, CDR2, KIF16B, CDK20, OR6C74, SLC16A5, ZCCHC17, FANCD2OS, DZANK1, CHRNA4, ADSL, USP53, GPR160, IARS1, ZBTB34, SDC1, MAP3K20, TAF8, LOX, PJA2, RAB7A, KLF4, NRF1, IARS2, KLHL24, KIF6, DUSP5, INO80, LRPAP1, RHBDL3, SLAMF1, KRTAP6-2, TRIM39, FICD, ESS2, WWOX, ZNF589, FARP2, AKR7L, CSN2, NKTR, GALNT6, NDUFA10, TMEM52, SLC9A3, HSD17B4, SYN3, KLF6, ZDHHC8, MR1, RBBP8NL, IFITM10, MYO16, SERPINB13, ARHGAP42, CSNK1G3, SAP30BP, UQCRQ, MAML2, ACADSB, MGP, RAB8B, RIMS3, ZNF841, TYRO3, DUOX1, CHAF1A, FES, GAD1, GPR135, CYFIP2, ESPL1, SGK1, OR1K1, MYRIP, HEMK1, PLXNA2, PSMA4, GPR161, SPON2, SEC14L6, ELK3, B4GALT5, AGO3, POLI, CLDN5, IQCE, QTRT2, CDC42BPA, RBM5, GGNBP2, ING4, ERG, NEDD4, XYLB, IFT20, KTN1, FAM184A, PURB, EDDM13, JKAMP, SLC1A7, EDEM3, SLC7A11, ICE1, OAS1, MEST, SFI1, B4GALNT1, DDX24, ABI1, SPATA18, NRIP1, FAM171A1, SERPINB2, CELSR3, TTLL11, SEH1L, FAM177B, TREML2, OSBPL3, LIFR, GPX2, HSPA13, TMEM81, TIMM17A, ADPRS, DAPK3, ZNF148, ALDH1A3, TMEM74, CDKN2B, GOLIM4, ZNF721, FAM221A, PRKACB, EPHA7, EHD3, C1QTNF1, MDGA1, ACTR10, COBLL1, NDC1, FABP7, CTNNBL1, ERBB3, CEP350, CANT1, KRIT1, MFAP5, AAGAB, GALNT5, FBXO4, ELMO1, TMEM220, NUP93, MKNK1, NDUFS6, OR1A1, PPP1R1A, CASKIN1, MRO, TUBGCP6, TACC3, MUSK, LPCAT2, RTL6, LARGE1, IGFLR1, SIPA1L2, ZNF592, C1QTNF4, KCNMA1, PTCD1, SPG11, ENO2, C19orf47, KRT74, GLS, POMT2, SMUG1, RPS6, SUB1, RAB15, INPP5B, NAA30, TPM1, LRRK2, TGFBR3L, PPARG, NACA, RIF1, SACK1F, ARPC4, CLTCL1, ATOH7, R3HDM1, PPP1R1B, MMP19, CCDC126, CX3CL1, USP20, GNPTAB, CREBBP, SLC35D2, L3MBTL4, ST8SIA6, BANF2, FCRL6, OR52N5, SLCO1A2, C17orf75, PAK4, GRM7, MICAL3, ZNF562, IRAG2, ARL5A, ABHD17B, VAMP4, ZNF354B, MARS2, RBM44, SEC14L2, PROSER3, CD300LB, OR8D1, DUSP18, YME1L1, SCYL3, CHRNA5, MALRD1, SNX30, PRPSAP1, ZNF793, DTNA, IFT38, STEAP4, PEX5L, ACSM5, SSBP3, NNT, HNRNPA1, UBXN4, C18orf54, UBE4A, ZNF28, UBAP2, ST3GAL3, SELENON, NKAIN1, THRB, IFFO2, GGT6, TIGAR, ZBTB25, CNST, RPH3A, TTLL3, LZTFL1, WNT9A, NADK2, IL7R, FHL5, FBXL4, CLCA4, PTGR3, CTNNA3, KDM4B, GABRA4, DUS3L, ATF6, CABP1, ZCWPW2, TCF12, RSBN1L, SF3B3, KRT82, CMKLR1, PIANP, ZNF397, DPYSL3, SLC4A10, NDST1, UNC13D, EVI5, PLXDC2, PCDH9, TF, SUGCT, ADAMTS3, SLC6A20, ZNHIT6, ZBTB7A, TAB1, KATNA1, ARL4A, CYP27B1, TG, PDZD8, RABAC1, SERPINB10, TC2N, SPOCK2, CWC27, MED16, UTP11, H3C10, C1orf122, HLF, AKAP11, HLCS, TWSG1, NEMP1, PRCD, TUBB3, NCOA5, PTCHD3, MALSU1, DRD3, LRRIQ4, TRAK1, MYT1L, ROR2, MSANTD1, PRSS21, CCDC127, CHD2, MRPS35, RPS6KA5, TMED2, DDX55, WWP2, TSHR, ALS2CL, OLFM2, SORL1, MBNL1, TNRC6B, SEC22A, RGS7, NDUFAB1, SLC22A31, CNOT6, FAM194C, ZYG11B, RAG1, LRP12, VPS13C, RAB6B, DPP4, CTCF, APLP1, TMEM63B, RGMB, LRRTM3, MAP3K5, HMCES, DNAI1, DEPTOR, REXO5, CPEB4, OR52N1, SLC39A5, SDAD1, GLE1, METTL25, TPGS2, C3orf18, C6orf15, SGCB, FAABTP, MN1, MACF1, TSBP1, TNS1, MAP2K5, MTMR7, IKZF5, OR6C70, AIG1, GSDMA, ST8SIA1, TMEM59, PACSIN2, SACS, PDE11A, PABPN1L, PIGG, ZNF577, PRMT3, SHPRH, TMOD1, NCKAP1L, TRIM10, ZC3H10, PHC3
